Paper: PMC6272912
Source: Rummagene, which extracts columns of genes from supplementary tables. Genes are given as human symbols even where the study used another organism, and not in the table's order.

Column: molecules-21-01307.nxml--NO
Caption: contents of the investigated compounds which ranged from 73.99 mg/g–136.38 mg/g, as shown in **Table 3**  Content determination of eight compounds in 23 batches of snow chrysanthemum (mg·g−1)S1S2S3S5S6S7S8S9S10S11S12S13S14S15S16S17S18S19S20S21S22S23S24
Genes (12): RPS19, RPS5, RPS21, PSMD1, RPS24, RPS23, RPS13, RPS20, RPS18, RPS16, RPS17, RPS15
